Paper: PMC6848993
Source: Rummagene, which extracts columns of genes from supplementary tables. Genes are given as human symbols even where the study used another organism, and not in the table's order.

Column: main.nxml--Gene
Caption: HECW2, HNRNPU, BCL9, PTPRU were enriched above a nominal level (Figures 4A and 4B; **Table 4**)  Clinical Summary of Genes Showing Nominal Enrichment in ISSBayesTotalABCE1ASXL3BCL9CACNA1DCHD6HECW2HNRNPUPTPRUSMC1ASPTBN2WDR45
Genes (11): ABCE1 ASXL3 BCL9 CACNA1D CHD6 HECW2 HNRNPU PTPRU SMC1A SPTBN2 WDR45

Column: mmc2.xlsx-24_gene_probabilities-gene; mmc3.xlsx-gene_models_clustered-Unnamed_0
Caption: four development measurements described above, plus gender and gestation (Figure 2D, probability tables in **Data S1**)  Data S1. Naive Bayes Model ProbabilitiesExcel file of naive Bayes model probabilities for 24 genes (Figure 2D) and for 23 ISS (Figure 3A). The probability tables for each value for each attribute are listed, for example, the probability of gender=Female in KAT6B is 0.7. The a priori probabilities are listed in the final column
Genes (24): ADNP ANKRD11 ARID1B ASXL3 CDK13 CHD2 CTNNB1 DDX3X DYNC1H1 DYRK1A EP300 KAT6A KAT6B KCNQ2 KMT2A MED13L NSD1 PPP2R5D PTPN11 PURA SCN2A SETD5 SYNGAP1 TCF20
